Paper: PMC6933876
Gene lists read by software from the paper's tables and supplementary files (Rummagene). Names were converted to human gene symbols, whatever the organism studied; row order is not kept.

Column: 12935_2019_Article_1080.nxml--Gene_ID
Caption: were significantly different in the TCGA database, which were consistent with our results (Table **3**)  Verification of the expression levels of 7 hypomethylated upregulated genes and 2 hypermethylated downregulated genes based on TCGA databasesTOP2APLK1BIRC5RRM2AURKBCCNA2ASPMAHSGF2
Genes (9): RRM2, F2, PLK1, TOP2A, ASPM, BIRC5, AURKB, AHSG, CCNA2
